Paper: PMC3565208
Gene lists read by software from the paper's tables and supplementary files (Rummagene). Names were converted to human gene symbols, whatever the organism studied; row order is not kept.

Column: tp201286a.nxml--Variable_mRNA
Caption: IPL samples. In contrast, APOBEC3 and APOBEC4 mRNA are easily detectable. As shown in **Table 2**  APOBEC mRNA expressionsAPOBEC3AAPOBEC3BAPOBEC3CAPOBEC3DAPOBEC3FAPOBEC3GAPOBEC3HAPOBEC4
Genes (8): APOBEC3A, APOBEC3B, APOBEC3C, APOBEC3D, APOBEC3F, APOBEC3G, APOBEC3H, APOBEC4
